Gene lists read by software from the paper's tables and supplementary files (Rummagene). Names were converted to human gene symbols, whatever the organism studied; row order is not kept.

Genes (30): FBLN2, MAP4, HACD2, TUSC2, ARHGEF3, GPR160, PDCD6IP, SENP5, PROK2, RAD18, DNASE1L3, SCAP, MUC13, SEMA3F, BTD, SUMF1, SERP1, CXCR6, RYBP, VPS8, NMNAT3, MLH1, ABTB1, ZBTB38, FLNB, PPP2R3A, PAK2, B4GALT4, TFDP2, ARF4
Column: 1753-6561-8-S1-S25.pdf-2-Unnamed_0; 1753-6561-8-S1-S25.pdf-3-λ_relative_contributions_of_the_pure_and_group_lasso_penaltiesL_λ_E

Paper: PMC4143756
